Paper: PMC9287420
Source: Rummagene, which extracts columns of genes from supplementary tables. Genes are given as human symbols even where the study used another organism, and not in the table's order.

Column: 41598_2022_Article_16516.nxml--Gene_name
Caption: links to brain disease. We performed gene ontology (GO) analysis of expressed genes > **1**  Top 10 genes with > 1.5-fold DNA DSB enrichment in p53KD treated for 24 hSTAT3MAN1B1KAT6BSTARD9VPS35FIZ1B9D1SGK3SIX5CIPC
Genes (10): STAT3, SIX5, CIPC, MAN1B1, SGK3, STARD9, KAT6B, B9D1, VPS35, FIZ1
